Gene lists read by software from the paper's tables and supplementary files (Rummagene). Names were converted to human gene symbols, whatever the organism studied; row order is not kept.

Genes (5): UBA7 ACKR2 MAB21L3 DIO2 CENPX
Column: 41598_2024_Article_69795.nxml-Table_1-Test_number

Paper: PMC11387642
